Paper: PMC11058205
Gene lists read by software from the paper's tables and supplementary files (Rummagene). Names were converted to human gene symbols, whatever the organism studied; row order is not kept.

Column: 42003_2024_6202_MOESM2_ESM.pdf-0-Unnamed_0
Genes (9): FOXN3, FOXA1, FOXK1, FOXA3, SRY, PROP1, NFATC2, CEBPA, FOXP3

Column: 42003_2024_6202_MOESM4_ESM.xlsx-Data1a_JASPAR-Data1a_TF_binding_motifs_in_the_5_-flanking_region_of_the_HAL_gene_-90_to_-44_bp_predicted_by_JASPAR
Genes (32): CEBPB, FOXL1, FOXK1, CEBPD, CDX2, FOXH1, CEBPA, FOXE1, FOXO4, FOXI1, FOXP2, FOXC2, FOXP3, FOXD1, FOXF2, CEBPE, NFATC3, NFATC2, FOXK2, PROP1, FOXG1, FOXA3, POU1F1, FOXA2, CEBPG, FOXP1, FOXA1, FOXO6, FOXO3, FOXN3, SRY, SOX15

Column: 42003_2024_6202_MOESM4_ESM.xlsx-Data1c_ProbeID-Number-Unnamed_1
Genes (37): RNF43, FOXF2, FOXE1, FOXD1, FOXA1, FOXO3, CEBPB, FOXG1, FOXK2, FOXP2, FOXA2, CEBPG, CDX2, FOXP1, NFATC2, PROP1, SOX15, FOXC2, FOXD2, LGR5, FOXL1, NFATC3, CEBPD, HAL, FOXA3, AXIN2, FOXH1, FOXK1, FOXO4, FOXP3, MYC, FOXO6, SRY, CEBPE, FOXN3, POU1F1, CEBPA

Column: 42003_2024_6202_MOESM5_ESM.xlsx-Data2c_CEBPA_ChIP-Unnamed_9
Genes (2057): PHLDA1, BZW2, CDS2, MKKS, TMX4, SLC44A1, ZBTB10, SLC9A1, RNF2, MRTFA, IDNK, ETV5, LRRC8D, GLS, ARSB, OR5D13, IRF2BP2, KCNH7, LPIN2, NLK, RHOU, BCKDHB, JMJD1C, SLC17A2, SLC1A3, DHRS2, SLC41A2, ZFP64, RFPL4B, SH3BGRL2, RAB2A, SGK1, ASS1, PPFIBP2, EXOC6B, KANSL1, PRKD1, SLC28A1, SETD5, PELI1, GLIS3, SYNPO, CDV3, SYNCRIP, RHBDL2, AKNA, CREBBP, GCNT1, AP4S1, LCP1, SETD2, NPAS1, MRFAP1, EDEM1, MED18, MALRD1, HSF2BP, IGF2BP2, ARHGAP29, SH3PXD2A, STAC, PAPSS2, GNAI1, SFT2D2, PIP4K2A, TIGD2, LEMD3, PID1, HLCS, PIEZO2, COBLL1, NTF3, SMLR1, ALCAM, PROSER2, NADK2, CEACAM1, NCAM2, ARHGAP12, TNFSF4, CCDC149, SNN, FAM107B, NIPBL, AGBL3, DHCR24, FGL1, EHF, ACSM6, CASQ2, DLG2, CABLES1, ASTN2, SESN3, IFRD1, CYTH1, BORCS5, CPXM1, CXCL13, SACK1B, DYRK1A, MFSD2A, COL11A1, ANKRD55, DCTN4, GC, CCDC158, FBXO4, AKR1C1, APH1B, CFAP99, CGAS, APOH, ELOA, LEPROTL1, TBC1D30, ZNF704, RAF1, IGFBP5, ABCC1, PCSK1, RASAL2, SARDH, SLC2A13, ROR1, RFK, EFHB, TMEM37, CDKAL1, SRSF4, KCNMA1, KLF5, HACE1, RHNO1, TRPM3, SDC1, ASCC3, SLC25A36, ITGA6, IRS1, PALLD, ECHDC1, HAO1, HHIP, ZFHX3, UNC13C, MAP3K13, TCAIM, MGAT5, FYN, PDE4D, FN1, MAPK4, STT3B, MTHFS, MYO1B, BCKDHA, THOC1, WDR41, SLC39A10, PDZRN4, HPSE2, DKK1, GLRX2, MCM5, ONECUT2, ERICH2, CTNNB1, RAD23B, LGSN, CDKN2B, PPY, SH3GLB1, NEGR1, CFAP69, RNF145, FRYL, DIP2C, MAB21L1, AGPAT3, TK2, OGDHL, ACAP3, C4BPA, ATP7B, AFF1, CPA6, HES2, COCH, FAM110A, STMN1, FOXO3, TP63, AHCTF1, SHISA9, TBC1D1, PYDC2, FNTA, STK24, RIMS1, POU5F2, SLC35D4, BORCS6, ITLN1, CFHR4, LAMA2, ZNF629, XCL2, CHST9, PRR20A, SNRNP35, ISM1, SLC13A1, XPO1, IL17RE, SMPDL3B, CCR8, ZNF423, POLR3GL, TIMP4, PCDH7, GSTP1, SLC9B2, MECOM, CPM, ANO6, RBMS3, ADCY10, FOXP2, SULT1B1, SUSD4, ACSS3, MRPS23, DTNA, LRCH1, OR6C74, MRPS33, C9orf152, TNFSF8, UGT2B4, CENPW, NPY2R, LSM8, RFWD3, LEPR, SPEF2, SELENOP, MAP3K8, PPP1R3C, AKR1C4, ESD, RHOBTB1, ATG16L2, SENP7, GBX2, PPFIA2, GPR37, H6PD, DAG1, DMRT2, TNFRSF10B, FHIP1A, PRM1, GLYATL1, ENPP2, TMPRSS12, SETMAR, TEX47, ARHGAP18, ANKRD13D, SNORC, SPATS2L, PALM2AKAP2, KNG1, SLC26A7, SLC4A7, RASGRP3, NFKBIA, DCDC2, PKHD1, KRT34, ZBTB41, FTO, IQCB1, SPTSSB, MAMDC2, MYL4, COX18, PURG, F11R, SPMIP2, USP25, SLC43A1, TAT, PSAT1, GRAMD1C, CGN, EHBP1, TECTB, PDLIM5, CAST, ATP2B1, BTC, ABHD2, STK35, CMTM8, STAU2, DHX8, ATG2B, COX19, FSCB, CTNND2, DAAM1, PON2, DHX58, TMEM212, SKI, HEATR5A, PLCL1, CFAP418, DIP2B, COBL, RERGL, ZNF365, TENT5A, LRRC20, AKR1A1, SVEP1, TMEM140, ZFAND2A, PLAAT2, DYNC1LI1, ARHGEF18, NRIP1, ABHD3, CCDC190, ENPP6, CCDC73, SLC2A8, MGME1, CISD1, GNA12, DENND1A, RASSF9, CNOT10, KIF20B, ALX1, UNC5D, RBP4, OSBPL9, EPHA6, MCFD2, FILIP1L, SMTN, CTTNBP2, EPHA4, RBM26, MMP16, SNX12, DNAH14, SIK3, TCN1, MYBPC1, ERVFRD-1, NAALADL2, FGA, VEGFC, TEX10, RIN2, AGPS, ASAP1, CXADR, KCNH5, CD164, CCNG2, KIF26B, OLFML3, IPCEF1, RALBP1, GABRG1, HBEGF, RMDN2, TOX3, TGM3, CLDN12, UCMA, CCDC88C, ROBO1, SPIDR, ZIC4, IPMK, ACVR2A, PRKAG2, CCR7, NOP14, FGFR4, SNAI1, STAT6, APBA1, DMRTA1, CTDSPL2, MYOM1, RNF121, POLR3B, FRK, CCSER2, CA8, HP, TMEM106B, FOXE1, TMEM170B, WWOX, PPP2R2B, CNTN5, ABCA8, YAP1, GLRX, MED30, NOVA1, AMIGO2, ATRNL1, CDH19, MEF2B, CRISPLD2, GMDS, HMGCS2, SP4, KITLG, SVOPL, SNTB1, DOCK10, XBP1, TSPAN18, E2F7, ANKRD7, PRLR, SPRED1, MET, C6, CYB5A, HNRNPH1, BBX, MAB21L3, MGAM2, MFSD6L, ABCC3, ISL1, OR2A7, SPTSSA, SLC47A1, DNAJB11, MEFV, LYZL1, MSI2, BLTP3B, PDCD6IP, SEMA3A, ENPP3, CEMIP2, NID1, SPTLC3, FBXL4, FGB, CNOT4, NHEJ1, CSNK1G3, HAL, SLC4A4, AREG, SPSB1, FGD2, SPECC1L, CSTA, OPRPN, ACSL4, SLC22A23, STAT3, ATG7, ANO5, AIMP1, MARCKS, UAP1, FARP2, ANKH, TLE3, PPP4R3A, FGD4, FGF2, NEDD4L, ANKRD13A, ECH1, LRRC3B, SDSL, DNAJA1, ZBTB5, MC4R, AKIRIN2, ALDH18A1, SENP6, SLC20A2, SEPHS2, RAPGEF2, TFPI, SCCPDH, HIPK3, ST3GAL6, VAPA, NDN, AMACR, GRIK2, LIMD1, CNIH4, HMGCL, SMIM30, SLC1A7, CADM1, MEIS2, LRRN3, NPNT, ZMIZ1, CDC14C, DENND4A, ATF7IP, MYO18B, TCF7L2, FAT4, AKAP7, AKR1D1, MMD, ZNF644, PIK3C2A, MGST2, KTN1, CEP250, CST7, OTOL1, SSR3, RND2, NEDD9, AGBL1, ESCO1, LMNTD1, USH2A, FTMT, SLC17A5, ACTL7A, NCOA4, ANK3, EMID1, FAM133B, PPP1R15B, SCGB1A1, FOXN3, SVIL, NAA20, IQGAP3, XIRP2, ANK2, OXR1, SMAD3, METTL21A, SQOR, GTPBP4, COMMD7, DENND1B, LHX9, ST6GAL1, PCDH19, GJA5, SORBS2, SKP2, LCOR, ERMARD, ITPR1, KCTD4, PECR, CNTN6, CDH11, BUD31, TSPAN14, RAB27A, SLC43A3, TSPAN12, KLHDC7B, SKIL, NAA11, CDK14, HLF, HSD17B11, TBL1X, ARHGEF37, TULP4, MAT1A, BIN1, SCN9A, SLCO1B3, POLI, FRS2, C1R, CEP97, GRIA3, SLC16A7, LCA5, SYNE1, PTPN14, CDC34, IL7R, PARP14, DMAC2, ST3GAL2, TFEC, FBXW2, WDR72, PPFIA1, PEX16, CKAP4, CCSER1, OSTN, KCTD16, FUT9, CRTC3, ARL4A, MACROD2, SACK1C, DCN, UPK1A, FBLIM1, BLOC1S2, TF, LRRTM4, CPEB3, REL, PGCKA1, RDX, ADGRL4, SMURF1, CBFA2T2, UGP2, RTL10, PGC, GALNT2, NR1H4, ARL8B, SOX6, SP3, MAP4K4, NFE2, CWH43, GANC, ERG28, TBC1D8, TSPAN3, ARHGAP23, RAI14, IL1R2, MAL2, TMEM41A, PRF1, ZNF326, KANK1, FBXO39, MAP3K7, VPS8, GP1BA, GPATCH3, SRBD1, CHST13, QKI, FAM169A, MUC3A, SPAG9, NDUFS4, RHOBTB3, CASD1, OPTC, NR3C1, CAPZA2, PGM1, HEXIM1, ASGR2, SPINK1, NCOA7, RPRD2, CD46, KIAA0232, MYO3A, ZNF429, SLC2A4RG, CABLES2, RICTOR, FOXA1, BACH1, TBC1D5, TMBIM1, CNKSR2, CRB2, DPH5, LGALS9, MSANTD1, GNLY, STARD13, TRPM1, ZNF728, SFT2D3, SLC25A33, FGGY, RBM33, CD36, COQ6, NT5DC3, CSPP1, CCDC39, SRP9, LMBRD1, CRB1, KLF3, PAG1, TMCO1, COL28A1, LYSMD3, CNOT2, EID1, DEPDC1B, NUAK1, PRDM1, COL9A2, PRL, KPNA7, NUP35, GLDC, MAFA, SSPN, CSF3R, ANXA4, SLC60A2, LIN28B, COL3A1, TXNDC9, SKIDA1, DMXL2, MRTFB, PLEKHS1, NSUN7, PKIB, ANO3, KCNK10, PPP1R35, HPGD, NRG1, CLEC2L, ART3, ACSL3, GATA4, CALD1, SET, RAB3IP, TNC, C1orf198, SATB1, TXNDC8, GPR171, GALNT5, SPRED2, LMO3, ITPRID2, LY75-CD302, RIOX1, NHLRC1, USP38, AKAP11, BTBD16, IGF1, RBP2, LUZP2, GLRB, SLC5A9, TECTA, TMT1A, TARS2, ZNF281, VPS4A, TM4SF1, SLC4A10, OR5H14, ALDOB, KLHL30, GDAP2, SYNJ2, BPIFA2, AFP, PRRC2B, LMBR1L, MAK, GPR21, ZSWIM4, SPOCK2, OR10A7, HERPUD1, ITPR2, SHLD1, DDX18, SLC5A8, FURIN, SOAT1, CYP26C1, ABLIM2, RUNX1, GSX2, SLC40A1, HMG20A, INTS12, WDR91, SH2D6, KAT2B, INPP1, RRBP1, ECPAS, CALM2, C11orf86, SCRG1, SPIRE1, RAPGEF4, BRINP3, ODAPH, YTHDF3, RANBP3L, BAIAP2L1, SLC38A11, LRP1B, SLPI, PPP1R1C, CD248, SAT1, SLC25A44, CMTM6, CEBPB, PKP4, SYT1, USP32, NABP1, SIM1, NT5C2, MPLKIP, PDE4B, ZCCHC8, GNE, KLHL23, CNOT8, FIGN, PLD1, TMEM94, KCND2, GRB10, SERPINE1, PPCDC, RASL11B, CYP51A1, SMO, COX5A, SCN3A, CPN1, GPR26, GABRA1, BRCA2, FZD1, PRDX3, HINT3, SNRPE, ATP2B2, ADAM28, OR51I2, ZNF688, CSTF2T, AVPR1A, ROS1, MSTN, PLEKHA5, KIF27, EPM2A, MOGAT1, PSMD1, OR2T10, SREK1, FBXO38, PHACTR2, FZD5, CSAD, GLCCI1, ANGPTL2, TRAF3, MAN1A1, TNRC18, TUSC3, SP8, SCG2, CTXND1, RNF103, CDH9, WWC1, SPOP, ORC2, TRIM2, MAPKAPK2, ZPLD1, ARL14EP, NPAS2, EXT1, HINT1, SOD2, IL1RAP, ZBED11, CRTC1, FAM47E, HES1, AMD1, TCP11L2, RSBN1, CEBPA, RAB43, KIDINS220, A1CF, TENM2, CRISPLD1, SCN2A, TMEM38A, ADRB1, RHPN2, CYTH3, ACSF2, ALDH2, ACTR2, SLC25A28, NDE1, KLF6, ACTR6, EEIG1, AFG1L, TXNDC12, CYP7B1, WDSUB1, EWSR1, LHPP, SECISBP2, DPP10, BCAT1, RGS12, BHLHE40, ZC3H18, C2orf76, ZCCHC4, TMEFF1, SLC35B4, DZIP1, ATP2A2, IQSEC1, CYSLTR2, CD38, UQCRHL, BCL2L11, RAB3D, HEBP2, PPM1L, SERTAD2, PAFAH2, CEP78, SLC9A8, EDARADD, MTFR2, MGAT4C, WDR88, CRYBG2, PTPRK, ITCH, ALDH1A1, UIMC1, PDGFC, RAD51B, PROX1, VSNL1, FOXQ1, FAM184A, SERPIND1, HAS2, PTPRJ, CDC123, CHPT1, PROM1, PRELID2, TNFSF15, PRUNE2, AHCY, USF3, GJA1, MPC1, GRAMD2A, IMMP2L, SACK1D, A2M, TRMT1L, CPQ, LAPTM4A, SOX14, ABCA9, ABLIM3, CEBPG, CCL20, SLC6A11, TPD52L1, APOB, TEAD1, C5orf46, CTSO, FSTL5, EDNRB, PDSS2, LDHAL6B, LAMC1, TRIM24, PCOLCE2, ADAM23, TMTC3, ATXN1, EPB41L4B, AGMO, ARL4D, NFASC, HHEX, HECTD1, EEF1A1, GSK3B, LIPC, GPC6, VEGFA, TGFBR2, SP100, DDI2, RPAP1, CCDC102B, PTGFR, ZNF385B, RORA, NUBPL, IGSF23, NFIL3, NLGN1, RFTN2, SCN7A, SLC7A7, FAM241A, CPEB2, SLC16A4, PIK3C3, EGFR, CXCL5, VGLL4, FCGBP, VPS54, ITGB1, SLC25A30, UTP14C, TBC1D32, POR, RUNX2, CHGB, PPFIBP1, DUSP1, DRAM1, REP15, NPC1, CCDC68, IFT56, MLIP, PKD1L1, SMG5, ASZ1, PCSK2, RNF10, MEIS1, TMEM97, TMEM245, BCL6, NXPH1, CATSPERB, NEK6, PLPPR1, CEP57L1, KIFC3, DYSF, FANCF, GAB2, RNF148, RUSC2, PKIA, GNB5, SIRT1, TBC1D9B, RSL24D1, TFRC, MSR1, EMILIN2, NR4A2, WRNIP1, METTL14, PAQR8, TMEM131L, TMEM52B, KCNE3, SUSD2, E2F8, PHYH, RTN4, MYOZ2, IL15, RBM47, PLPP7, DPT, RTN3, FUBP3, ZBED1, GRHL2, ARID1B, TJP2, CDH12, SYN3, FMNL2, ELL2, LRTM2, SLC12A9, AGXT, IFIT3, CAPS2, DENND2A, COMMD8, SEL1L3, KLHL24, MYOF, DAPK1, ADGRL2, DIXDC1, SEC31A, UBR2, OR5K2, WDR33, RIPOR3, BMP2K, KHDRBS2, SLC48A1, MTUS1, RYR2, ATXN7L3B, GOLM1, LEFTY1, CASP4, ELL, SCMH1, KLF9, REV1, NFIB, JAK1, CNTNAP4, PRR13, KRT24, BOD1L2, DRC7, AGR3, CNBD1, E2F3, CRYAB, ERN1, CLGN, ZCCHC2, APOO, SCOC, EPHA5, ARID4B, LPP, BAG4, SMAD6, PTP4A2, PRKCI, PRDM14, PCDH15, CD14, RNF149, FRY, ARMH1, CCNG1, ABCA10, BCHE, DHRS9, TCAF1, TNFSF10, SERPINA1, CETP, MSRB3, KLF7, TANGO6, ANKRD6, MCC, FOXN2, DENND10, AZGP1, GRB14, MIPOL1, RHBG, GSE1, GPD1L, KLHL21, SLC26A3, FIBIN, ZNF277, MARK4, OSBP, EML6, FNDC3B, SRGAP1, KLF4, CYP19A1, LRRC40, PLPP3, STOM, JUN, CERS2, ZXDC, EPC2, SHANK2, TM2D1, TBX15, RND3, DAB2, IRAK2, MEP1B, GIPC1, CHFR, RBMS1, LYG1, MLEC, ERI1, CYLC2, MAP3K20, G2E3, SYTL3, GOT1, STRA8, KLHL29, METTL16, TXLNA, F2RL3, TLE1, MALSU1, RNF220, ZBTB20, USP43, VTN, NR1H3, RFX6, ADAM21, MLLT10, CAPN12, SGMS1, EGR1, GAS2L3, CLEC1A, COL5A2, KIAA1217, MBNL3, IMMP1L, SLC29A2, SPTBN1, SACK1A, CPA4, SIAH1, TINAG, PNMA8B, RIMS2, NR2F2, RFC3, ZMYND15, ZRANB3, RRM1, CYRIA, LRRC58, SHTN1, KLHL11, SFXN5, TRIT1, CAPZA3, ZNF507, TNFSF11, ISYNA1, BCL2A1, NINJ2, CNTN4, IL33, TSN, ITGB5, UBE2V1, DTX4, PAWR, DCP1B, RAPGEF6, CHKA, CRY1, GFRAL, ROCK2, PHLDB2, RBM27, FAAP20, SNX10, ETV3L, CUX1, TRMT10C, OAZ2, NCOA2, CRIPTO, NRG3, NFKBIZ, DIPK2A, ATP8B1, PIGL, TPGS2, STAU1, XRCC4, SYT10, ADAMTS10, OLFM4, TMEM150C, PRKAA1, PLXNC1, ZNF217, CCDC59, LSM6, HPR, C5orf24, IMPA2, PCDH17, GAS2, PCSK5, FGF3, ZFPM2, PLEKHG7, LZTFL1, EPS8, PPM1E, ADIPOR2, FAXDC2, ZCWPW2, AHR, PCDH10, IL1B, SIRAL2, PROS1, PDHX, NKAIN2, CLIP3, FBLN1, POFUT3, ITSN1, ADA2, HRK, HSD17B2, RIOK2, ELMO1, DPYD, KCNJ3, LHFPL7, SLC6A15, DUSP6, CRKL, GREB1, CORO2A, REDIC1, GCA, CAP1, ODF2L, ICA1, KIF13B, ARHGAP5, PHIP, ADGRB3, RARB, IL18, SOX5, BMPR1B, NFIA, B3GALT1, MYLK, NSMCE2, HEPACAM2, IL9, HGD, RGL1, SLC30A10, H3-5, FOXE3, SLCO4C1, DHCR7, GPR160, HHAT, CMYA5, GOLT1A, PROC, STXBP5, ALAS1, IL6R, HNF4G, OR5K3, TOP6BL, UBQLN2, CST3, ABCB11, DENND5A, PELO, UBE2D1, SH2B2, NDRG1, SCARB1, CAMK2D, PPARG, KLF15, MARK2, AGFG1, ITGA2, SECISBP2L, CSNK2A2IP, WASL, TSPAN8, CDC20B, TRIB1, MYCN, SNX29, MYEOV, TARBP1, RGS17, VPS37B, MGLL, GK, TWIST1, BEND3, ERBB4, HTRA3, CPS1, NBEA, RAPGEF5, CNKSR3, NFX1, CDC42EP1, AKR1C3, IWS1, NPTN, NDEL1, DACH1, MAST4, MOB4, TMPRSS11E, CCDC34, SDC4, MANSC1, TSHZ1, LURAP1L, ALDH5A1, SHROOM4, FGG, DHFR2, C8B, KRAS, FSAF1, SCFD1, MED13L, R3HDM2, NUPR1, RRP1, TRMU, MYH14, PIBF1, ALB, PRXL2A, PDE8A, CACNA2D1, SMG6, PDE1A, FAM111A, CRYBG1, NAV2, NGLY1, STMP1, SCLY, LGR5, COQ2, DDX52, CDT1, KLF13, COPG1, EVL, LDLRAD3, CPVL, LIMA1, TOMM7, TLK1, TRIB3, MAB21L2, RAB31, ATP10B, SNX24, SBNO2, CSRNP2, MRGPRF, ADGRG6, ARHGEF11, TMTC2, MZT1, ARHGAP24, TGIF1, ADH6, PDS5A, CREB3L2, PNKD, FUT5, PARD3B, DUSP10, BACH2, ATL3, RNASE4, RBPJ, ACVR1B, TMEM230, ZNF804A, STK39, CCR1, CXCL8, PABPC4L, BANF2, LONRF1, CDH2, TOM1, RCAN2, ELF1, GARIN6, RNF38, CGA, RGS18, RRP15, BLM, CTNNBL1, SCAP, HABP2, CYP26B1, SUGCT, C3orf70, CACNG1, SNX21, GNAQ, NES, ANXA2, ANKRD12, SLC22A2, KCNIP4, SLC51B, LGALS3, TMEM9, ANO10, PCYT1B, MTMR7, FBXO31, ANXA1, GTF2A1, GADL1, CHURC1-FNTB, PLXNA2, MMP17, HSF2, FGF19, TXNDC11, TGM2, AMBRA1, CALML5, UBAP1, ANKS1B, FRMD3, ZBTB16, PLA2G4A, ADAMTS12, TLL1, TMEM17, TRMT5, GPATCH2, STK32C, TMIGD1, DOP1B, TFAP2B, TMEM200B, EPAS1, RAPH1, KIF21A, NUGGC, NT5C3A, FEM1B, TASP1, PTPRD, ADGRV1, KCNMB3, TAF1B, SELENOF, TTC29, PPARGC1A, SPATA4, CC2D2B, SLC45A4, KCNC2, SLC38A4, XRN1, PTP4A1, PSD3, IER5, SYT17, ELOVL6, RBM23, PAH, PIK3C2G, PNLDC1, BMP4, YTHDC1, USP3, RDH10, PLAAT5, DAB1, ILF3, DRD1, DST, IL23R, ERMAP, CYP3A43, ADAT2, BMPER, MDM4, VMP1, TDO2, RAB8B, GABRB2, SLCO6A1, TFE3, DISP1, ABCD3, SLC26A5, PHOX2A, OR5H6, MBNL1, ATOSA, NEIL3, SZRD1, ZNRF3, NR5A2, PPP1R42, GOLPH3, HS3ST5, PLPPR4, ITIH2, MIDEAS, REC114, UVSSA, PLPP1, ACO1, OTC, TERF2, UBE2D3, THSD7A, BZW1, MBLAC1, KALRN, USP9X, SLC25A42, MPDZ, ARFIP1, IQGAP2, FTH1, FAM9A, CDC42EP4, BRI3, SPINK5, ANKRD50, PLIN2, DMD, CDC42BPA, ICAM2, KPNA5, DUSP5, TOR1AIP2, NEK10, GBA3, AGT, RALGAPA2, RBFOX2, NDUFAF6, NRP1, SPRY1, COX20, PARN, KLF2, CDK17, GRIPAP1, RBM46, DDR2, TBC1D9, FBXO33, TMEFF2, CHP1, TRIM56, ZC3H6, TLR5, CLDN1, JAKMIP2, C13orf42, OR4D9, HIPK2, UTS2B, MEGF9, DNAH17, BMP6, SMC3, METAP1D, PRDX6, DCBLD2, BMP2, SATB2, MRPS15, FAM53A, RFFL, GHR, DHRS3, GLP1R, TSC22D2, COG1, GLTPD2, NTS, ALDH1L1, SLC38A9, CTPS1, RERE, CP, RAB35, ECRG4, NRTN, TNFSF18, OLFM3, HAUS4, ALOX15B, GDNF, ITGB1BP1, POU3F2, MBNL2, LDLRAD1, C3, CXCL2, ZNF648, HIVEP2, SLC4A11, HJV, GRID2, ARID3A, SFXN1, TRAM1L1, SAMD4A, ARMC1, USP1, RPS6KC1, DNAH11, EFEMP1, ADAR, TRAK2, NIPAL2, CDKL5, PEG10, GPAT3, INHBE, BATF3, SOWAHB, HTR1A, TLCD4, ENPP1, ANO4, ATR, MPPE1, ASAH2, PTK2B, NCK2, ANKRD29, B4GALT5, IPO5, MCM9, MYH4, MAGI3, KPNA3, RPS6KA3, SLC25A18, TNKS, PLEC, MAFB, CNGB1, ZNF143, VWC2L, CSMD3, HPS1, CSF1, TTC22, H2AZ2, ETNK1, KIF3B, JADE1, SLC37A3, OR2A2, ZBTB43, ELOVL5, ATP6V1B2, TAFA2, SRD5A2, MRPL13, NINL, PANK3, FTCDNL1, FOXN4, UBE4B, SORCS2, TXLNG, PATL1, SEH1L, PSPH, MKI67, NEMP2, ARRDC3, CCL28, GTSF1L, SMAD1, MXD1, ZNF750, CNTNAP2, LAMB1, DCUN1D4, COL21A1, GARNL3, PTGER4, DNAAF2, SLC22A9, PCCB, ZSWIM5, ERRFI1, NIPSNAP1, DYNC1I1, SLC9B1, NIPSNAP2, PREP, MYL10, GMNC, PARD6B, PDZD8, MDGA2, UBAP2L, PLXND1, CLASP2, SALL4, CD96, ID1, PCSK6, NFE2L2, POLQ, GPAM, GPD2, ZNF287, DCT, EVI5, KCTD17, THRAP3, PDLIM1, GABRA2, MYF6, HIF1A, GRIN2A, HNMT, PSEN1, PNP, RAB28, KCNJ8, FERMT2, TXNL1, STBD1, PUM1, RBM45, AKIRIN1, CBLB, TST, RAP1A, H2AJ, TLX3, LYPD6B, CNOT11, INAVA, PLCB1, EPHX1, RAB6A, SMIM38, POLR2H, ZNF14, ACTB, TCIM, LRMDA, F5, MDFIC, THRB, PTPRR, TBCE, CMC2, AHSG, CCDC83, PIK3R2, PEX14, GMEB2, SLC7A2, TFB1M, PTPN2, TEX15, LATS2, PPP2R1B, LMTK2, SOCS1, CPED1, PIK3CA, DLC1, LRIG3, GZF1, GLTP, EPB41L2, ATP5IF1, ZSWIM6, TRAK1, CWC22, ACADSB, DCST2, PGK2, MOCS1, KLHDC10, NEBL, ARHGAP15, SLC2A2, CXCL17, GUCY1A2, NTMT1, PCDH9, RAB11A, SLC23A2, CITED2, CTAGE1, LIFR, SCGN, PKN2, NDUFAF5, EYA4, ATF7IP2, MLLT3, ENTPD5, HTR1F, PPP1R3G, HS2ST1, MSMP, RALYL, CYP39A1, HDAC9, RGS13, PXMP4, SLC25A25, DLG5, NHSL1, S100P, CECR2, NRM, FRAT2, DLG1, SPOCK3, ATP1A1, SLITRK1, NTAQ1, LRRC70, ROBO2, RHOH, TANK, ARID5B, LRFN5, AK4, EPB41, MEP1A, VPS37A, DENND2B, MEF2A, LRRC9, ARG1, ANXA3, DPP9, TBC1D12, LRBA, TM4SF4, MSH4, VRK1, CHEK2, RAB27B, AKT3, AMN1, NLN, EED, IL1R1, CDK1, POU2F1, PBX3, PICALM, PLEKHM3, NUP210, ZNF518A, CFLAR, TRMT10B, FAM186A, EEA1, AGBL2, SUMF2, JAML, USP6NL, HECW2, GADD45G, PDGFD, TXLNB, EPHA3, NUP93, NCOA3, ETS2, SRI, SETD7, MTRR, CD28, PITPNC1, BCL3, GET1, SLC22A25, KCTD3, RTN4IP1, MAFF, PRDM9, EFR3A, ANP32A, SOWAHC, TMEM33, CCDC170, TBC1D16, ITGB3BP, TNIK, TSPAN2, NAV3, GUCY1B1, SLIT2, CATSPERT, TBC1D4, NOX3

Column: 42003_2024_6202_MOESM6_ESM.xlsx-Data3a_DirectGene_CEBPA-Data3a_Genes_directly_regulated_by_CEBPA
Genes (441): CEP78, DENND10, KLF2, ZIC4, RAPH1, MAL2, SELENOP, SEH1L, ERN1, INHBE, MMP16, KLF15, RAF1, TNFSF4, RPS6KC1, ANGPTL2, SPAG9, POR, AMD1, TOM1, FAM111A, TMEM9, IL6R, GALNT5, SERPINE1, GLRX2, GPD2, NPAS1, SNX10, CHPT1, TFRC, SPRED2, SRI, RAB3D, ADGRL2, CRYBG1, SLC16A7, GRIK2, PLPP1, MCC, RPS6KA3, NR3C1, SETD7, PCSK6, COBLL1, AGPS, SQOR, AGFG1, ECPAS, ENPP2, ATP2A2, EPB41L4B, CYB5A, SH3PXD2A, HINT1, IL1B, NABP1, COX20, HPR, TMEM37, AHR, MOCS1, TGM2, ALAS1, ZSWIM6, APOB, VMP1, LMTK2, TMEM200B, STT3B, AKR1C1, SLC23A2, TMEM38A, C4BPA, SLC30A10, UGT2B4, SNTB1, CFLAR, KLHL23, RMDN2, CXCL8, CCL20, MCFD2, SLC1A3, DENND2A, MDGA2, HPGD, RBM47, ST3GAL6, RALGAPA2, LGALS3, SORCS2, NPC1, HS2ST1, SARDH, CTXND1, VPS37A, AHSG, SLC39A10, PDGFD, PRDX6, ACADSB, KPNA5, PLXND1, CLDN1, CAP1, SKI, CAST, CYP19A1, SLC2A8, SNAI1, FAM110A, SLC7A2, BAIAP2L1, NFX1, DLC1, MEGF9, CLDN12, GAB2, TXNDC11, ALB, NIPAL2, RTN4IP1, SFXN1, PLCB1, GPR160, ACSL3, RAB6A, OLFML3, AMIGO2, RDX, RDH10, SOX5, SH3GLB1, FERMT2, RAB27A, SELENOF, SEPHS2, PCDH17, CYP39A1, SLC25A42, TLE3, SYNPO, TST, CDKN2B, ASAP1, EML6, HP, TMTC3, BAG4, KALRN, DTX4, PARP14, ANO6, CASP4, SESN3, HERPUD1, UBR2, GLCCI1, ZCCHC4, CEP57L1, KCNE3, ANO3, NFIL3, ZBTB10, KIF26B, ITIH2, GLRX, SPTBN1, ITSN1, ERRFI1, ANKRD13D, SHTN1, S100P, TMTC2, HAL, ASS1, DKK1, CPS1, ETV5, MYCN, INTS12, CDK17, MAN1A1, PITPNC1, TMEM41A, CPVL, PPARG, BLTP3B, TCAIM, ABLIM3, ADCY10, IFRD1, PRUNE2, ACVR1B, TMT1A, ZMYND15, NCOA7, LGSN, FOXN2, CCDC170, EEA1, KCTD17, TBC1D12, GRIA3, JAML, ITGB1, TFE3, TMX4, STOM, ROCK2, GPAT3, FGF19, STK32C, ITPR2, NINJ2, ROR1, PKN2, RUNX1, CECR2, SLPI, CEMIP2, GRAMD2A, MYH4, TENM2, ELL2, KLHL29, BCKDHB, RFK, COCH, HEBP2, PLA2G4A, HJV, BACH1, MYH14, DNAJA1, PKIA, XPO1, EYA4, UPK1A, KLHL30, MBNL1, ANKRD13A, MTUS1, SLC45A4, GNB5, DENND4A, ATP2B2, DLG1, MRPS15, ARL4D, GALNT2, SLCO1B3, FNDC3B, TRIB1, NID1, RBP4, RASGRP3, ACSL4, TIMP4, GOT1, SLC25A25, GOLM1, PIBF1, HINT3, ISM1, BHLHE40, MBNL3, DENND5A, SEL1L3, TANK, NCOA4, EGR1, IL18, PDHX, ASCC3, PON2, ATP6V1B2, SLC25A18, CLGN, RAI14, STK24, NCAM2, ENPP3, SKIDA1, ABCB11, PID1, TSPAN18, SYT17, TBC1D30, AKAP11, PTP4A2, IL1RAP, FOXQ1, UGP2, KAT2B, SNORC, NPAS2, GJA1, NFKBIZ, COMMD8, SERPIND1, ANXA1, ID1, LIMD1, NR1H3, PAH, RFFL, PAFAH2, APH1B, MTMR7, IPCEF1, ALOX15B, PLIN2, LCP1, ALCAM, NAV2, HNRNPH1, PROS1, PECR, SMPDL3B, SCN7A, C3, KNG1, ENPP1, DAB1, MMD, VSNL1, GC, ARG1, ROS1, MAFF, COL5A2, EPAS1, IL1R2, SDC1, ADAM23, PAPSS2, SLC51B, SLC2A13, RICTOR, CTTNBP2, MGAT5, FBLIM1, SGMS1, SMIM30, SHANK2, TJP2, SOD2, HLF, GUCY1B1, SCARB1, ARSB, TCIM, MRPS23, PKIB, ATOSA, CD46, TMEM230, RHBG, TFPI, NR2F2, PLXNA2, LDLRAD3, ITGA2, ZFAND2A, SAT1, FOXN4, CHEK2, METAP1D, COPG1, GLS, RND2, RAB8B, HSD17B2, HTRA3, PXMP4, CYRIA, FRMD3, ANXA4, RNF149, PSMD1, MGLL, CPN1, ADGRG6, H6PD, SOAT1, FRK, SMG5, CSF3R, ARID3A, HPSE2, TSPAN14, NR1H4, CD38, ALDH2, FGF2, MTRR, SSPN, C5orf24, DMRTA1, FBXO33, SLC22A23, XBP1, CEBPA, GK, POLR3B, LMO3, ABHD3, ORC2, CCDC59, PCOLCE2, SCCPDH, SSR3, AREG, CNOT11, CYTH1, PRDM1, DDI2, DRAM1, F11R, EPHA5, BZW1, POU3F2, SPRED1, FTH1, SYN3, GOLT1A, USP9X, SMAD6, CALD1, EDEM1, VPS54, SLC17A5, TNFRSF10B, ANK2, SMIM38, CCR1, NAV3, RBMS1, CD14

Column: 42003_2024_6202_MOESM6_ESM.xlsx-Data3b_DirectGene_FOXA1-Data3b_Genes_directly_regulated_by_FOXA1
Genes (480): MEF2C, SELENOP, SPIRE1, GOT1, LGR5, COCH, TM4SF1, HOMER1, DPYSL2, SLC4A7, HPGD, PKIB, DNAJB1, DUSP6, EBF3, XRCC4, LAPTM4B, SH3PXD2A, PHIP, ROR1, VAMP5, ZNF326, ARHGAP29, AMDHD1, ABCC4, ITGA2, GAPVD1, PALLD, VRK2, CHRM3, LLPH, DHX15, CDKN1A, CD24, MAB21L2, GJA1, CD38, COMMD8, TMED9, MECOM, EGLN3, SLC39A10, PHLDA1, DMRTA1, KIF2A, DCBLD2, ARSB, STK39, INTS6, RASSF9, WAC, FNDC3B, GALNT1, NPAS1, LRP12, NUBPL, CDCA7L, THUMPD3, LEMD3, MEP1A, LURAP1L, ZNF141, SEMA3D, ATAD2, NT5DC3, TXLNG, NR4A2, BCLAF1, HERC4, TASOR2, TOB1, IPCEF1, SMPDL3B, BRINP3, SQSTM1, CYP39A1, PAK2, FKTN, LFNG, ANGPTL2, UGT2B10, SHB, MRPS23, RUNX2, PPIB, ADAMTS12, FAM3C, SYNJ2, ATAD5, ADGRL2, EPS15, PSMB7, SLC7A11, ERMP1, RAD23B, GTPBP4, UBA5, CYP2J2, TANK, NPTN, PPARG, KALRN, SLC35G1, LTBR, DLX1, LAMA4, TPP2, NDEL1, ENTPD7, LEO1, ELL2, TRIB1, KLHL29, PITPNB, RPS6KC1, NNMT, HLF, SRSF10, FRMD3, SLCO1B3, ELOVL6, CHGB, RIOX2, GMDS, BCAR3, GPRIN3, UGGT2, ONECUT2, GDA, SLC29A3, GPR156, DUSP5, ELK3, EDEM3, CEMIP2, CAND1, MATN3, NR2F2, PDE3A, UBE2W, ATP13A3, TST, TDRP, HK2, KIAA0513, PDZD8, CBR4, ALCAM, LHFPL2, TSPAN12, PPP2R5E, SMAP2, SLC4A11, NOCT, PGM1, RNF220, MBNL3, TBX3, MSRB3, RANBP3L, TRAK2, ARL5B, GOLM1, MAN1A2, DRAM1, RCN1, GUCY1A1, DNAJC1, PRKD1, FRYL, COQ8A, HMCN1, COTL1, LGSN, USP14, SSBP2, TBC1D9B, SLC45A4, CWC22, SLC7A2, DAB1, NAV2, GALNT5, STEAP1, TMEM45A, QSOX1, LRP5, DIP2B, BLM, SNX10, HAL, RIF1, APP, CGNL1, GABRA2, CEACAM1, MAL2, USP3, ABHD4, ENPP1, HNRNPA3, SEL1L3, COG1, SLC35B4, CHKA, BCAT1, PMS1, ST3GAL6, ETV4, VPS54, NSUN6, TSPAN13, SOWAHC, SSR3, MZT1, AP4E1, EPHA5, ETV1, RPS6KA3, LYZ, ARG1, SLC2A13, EYS, TMCC1, SDC1, DCUN1D4, STUM, RPRD1A, FBXO38, USP10, TWF1, TOR1B, AHR, PIK3CA, KIF26B, TIMP4, ELOA, USP25, MGAT4A, ANTXR2, TMEM131, PSMA1, SACK1D, GPD1L, VPS37A, STXBP5, SPOCK2, SEMA6A, SPTBN1, ADAMTS3, IQSEC1, EPB41, GALNT7, RAI14, LPAR1, FOXJ3, ANO4, TENM2, VPS13A, PSMD14, SLC23A2, NT5E, MMACHC, MAT2A, UGT2B4, ACSL3, SPRED1, NPC1, TBL1XR1, PLEKHG1, KLF5, PCOLCE2, KIF5B, EHBP1, GOLIM4, DCUN1D5, PLA2G4A, MCC, CCDC59, TPD52, SPRY2, AMD1, MAPRE2, SCFD2, PLCB1, AGR2, AGTR1, SH2D4A, RAB8B, EIF4EBP1, TUBB2A, GLS, UGDH, TTC3, RALGAPA2, ANO10, LPIN2, HIF1A, MAP2, GCLM, MBTPS1, PRKAA1, HDLBP, ARL4D, IL1RAP, APOB, DENND4A, TRAF3, TMTC2, SLC16A7, CBLB, TRIM8, YAE1, FST, CP, ERN1, INPP1, SLC51B, INSIG2, LMTK2, ARHGAP18, ASF1A, ACSL4, TBC1D30, EYA4, TFG, VTA1, STT3B, AKR1C1, FAM13A, B3GALT1, ERI1, NCOA4, XYLB, RNGTT, PSMD1, PLCH1, ASCC3, SMAD5, CGA, ZDHHC17, SLC6A11, ARL5A, BLTP3B, SCCPDH, RPGR, SHTN1, ANG, ABLIM3, PSMB2, LMAN1, FGF19, GBA3, GPD2, SOCS1, FABP5, TBC1D4, PKM, ST6GAL1, HIBCH, CYP26B1, XBP1, TCF7L2, EML4, FOXN2, LAP3, GCNT1, DLC1, FAXDC2, ZNF143, PSMD7, RCOR1, SLAIN2, SUB1, ADAM23, POU2F1, SLC40A1, SYPL1, SSTR2, ATP2B1, RRBP1, NECTIN3, TMTC3, SVIP, KRR1, EPAS1, GK5, PLD1, TXNDC5, ZBTB2, MDFIC, PDGFRA, NEDD9, HTRA3, CCDC68, TRAP1, DYNC1LI1, S100P, GFPT1, MAT2B, TMED10, RPL22L1, SPRED2, TM9SF3, AGPS, ERRFI1, NFAT5, RNF181, PSMG1, MYCBP2, ERO1A, MAN1A1, LGALS8, TACC1, HDAC1, AHCYL1, CDCA7, COG3, FRZB, C11orf24, PERP, MGST2, ACTN1, SLC38A2, ATP1B1, CDKN2B, TYW5, EPB41L2, RBM26, LYPD6B, STEAP4, PDE4D, ZNF292, FHDC1, CTTN, HS2ST1, STOM, LNPK, ASPM, CLCN3, ATP2B2, PSAT1, PGF, PDHX, MEGF10, RPGRIP1L, CD302, SPRY1, ITPR1, PCNP, IFT80, TFPI, DDX3X, RFFL, RHOH, PELI1, ORC2, CREB3L1, SORCS2, MMP16, MTUS1, ING3, FARSB, COPS8, HS3ST5, IFRD1, CREB3L2, ETV5, DCUN1D1, STK38L, RBP4, SELENOF, SLC17A9, KCNMA1, WIPI1, GDF15, FBXO33, METTL4, TFDP2, TMEM181

Column: 42003_2024_6202_MOESM6_ESM.xlsx-Data3e_DirectGene_Both-Data3e_Genes_directly_regulated_by_both_CEBPA_and_FOXA1
Genes (130): ENPP1, FOXN2, SPRED1, RBP4, PKIB, SLC39A10, FNDC3B, TST, BLTP3B, PCOLCE2, GJA1, PPARG, AKR1C1, ARL4D, SCCPDH, MAN1A1, ATP2B2, TRIB1, NPC1, SH3PXD2A, GLS, HTRA3, ORC2, SLC51B, RFFL, TMTC2, SELENOP, SLC7A2, PSMD1, ARG1, MCC, RPS6KA3, IPCEF1, TANK, AMD1, EPAS1, SLC2A13, DRAM1, HAL, IL1RAP, ADAM23, CEMIP2, NPAS1, FGF19, FBXO33, TIMP4, GOLM1, PLA2G4A, HLF, SORCS2, ITGA2, ABLIM3, KALRN, STOM, COMMD8, ALCAM, EPHA5, LGSN, MAL2, DENND4A, NAV2, HPGD, APOB, MTUS1, AHR, RALGAPA2, MMP16, SEL1L3, NCOA4, XBP1, GOT1, SLC45A4, PLCB1, ACSL3, SPTBN1, SMPDL3B, STT3B, ANGPTL2, TENM2, UGT2B4, ACSL4, SSR3, ARSB, DLC1, CYP39A1, SLC16A7, SHTN1, CDKN2B, SLCO1B3, SELENOF, CD38, MRPS23, DMRTA1, ST3GAL6, SNX10, CCDC59, VPS54, ELL2, SDC1, SLC23A2, GPD2, HS2ST1, GALNT5, TBC1D30, RPS6KC1, S100P, ERRFI1, LMTK2, ADGRL2, TMTC3, KIF26B, COCH, FRMD3, NR2F2, ETV5, MBNL3, KLHL29, TFPI, RAB8B, ROR1, RAI14, VPS37A, SPRED2, DAB1, AGPS, EYA4, ERN1, PDHX, IFRD1, ASCC3
